Gene lists read by software from the paper's tables and supplementary files (Rummagene). Names were converted to human gene symbols, whatever the organism studied; row order is not kept.

Genes (76): FZD1, CDA, DNMT3B, POLD1, IL6ST, H3C7, SOX2, HMCN1, BRSK1, FBXW7, COPS2, PTPRD, CNOT4, SETD2, HSD3B1, NTRK2, FN1, LRRC7, CSNK1A1, AHNAK, FLT1, ABCA13, AXL, BAZ2B, GLB1L3, DHX35, BRCA1, MYCL, NFKBIA, ELAC2, XRCC2, CCND2, ASH1L, MDM2, CDKN1A, RSPO2, LRTM3, TENT5C, LCP1, FCRL4, KEL, CRKL, FANCC, TP53, ECT2L, GNAQ, CHD9, GPX1, ALK, ERCC5, EPHA3, JAK1, DICER1, APOBEC3B, ARID1B, EPHA4, ETS1, ROS1, TCF7L2, IDH2, BCL6, KRAS, ACTG1, EZR, PDGFRA, IGF1, CYP1B1, C8orf34, MUTYH, MTHFR, H2AC16, ITGB3, RARA, MAPK3, ABL1, HCN1
Column: 12885_2025_13478_MOESM2_ESM.xlsx-Sheet1-Supplementary_Table_1_Gene_list_of_the_1021-gene_panel

Genes (77): DOCK2, CNTN1, ACVR1B, PDGFRB, B2M, CSNK1G3, ARID2, H3C8, SOX9, CSF1R, BRWD1, GLI1, CYP2A13, EPHA5, FGFR1, KMT2C, AKAP9, CHFR, MYC, FNDC4, JAK2, KIF5B, BRINP3, BCL2L11, DNMT3A, CDH11, HSP90AA1, NCOA4, SF3B1, ERG, RB1, IFNG, RAC1, DHX9, LRRK2, CCND3, IGF2, CDKN1B, NTRK3, ZMAT3, BBC3, CCNA1, FANCD2, LRP1B, LEF1, IMPG1, NKX2-1, EPHA7, HNF1B, FLT3, FGF19, ELF1, ETV1, BCL9, MTRR, ARAP3, POLE, RPTOR, CACNA1E, CPS1, MCC, ABCB1, G3BP1, MLLT3, GRB7, ACTG2, EED, GNAS, BRCA2, MDM4, TSC1, SDC4, H2AC17, ASMTL, HDAC4, FGF10, ITK
Column: 12885_2025_13478_MOESM2_ESM.xlsx-Sheet1-Unnamed_1

Genes (75): CTLA4, MYCL, FGF12, MED12, CDH18, IFNGR1, FLT4, BBS9, GRIN2A, H3C10, CHI3L1, SLX4, PDK1, MMP11, CTCF, TET2, AKT1, JAK3, HNRNPDL, HSP90AB1, CADM2, EPHB1, MCM3, SPOP, MUC5B, ERRFI1, EEF1A1, SLC34A2, BAP1, MAF, BCORL1, RUNX1, RBM10, ASXL1, GLI2, LGALS8, KLF4, POT1, DOT1L, FAP, ING1, GSK3B, ITSN1, CYP2C8, G3BP2, ABCC1, ETV5, BRAF, BTLA, CCNE1, ARFGEF1, FGF3, FGFR2, EPHB2, CDKN2A, PALB2, IGF2R, CNTN5, RAD50, ASPM, HDAC9, FOXA2, DOCK7, ACVR2A, LYN, DIAPH1, NOTCH2, ALB, MPL, BRD4, TSC2, FANCE, CCNB3, NOTCH1, ELF3
Column: 12885_2025_13478_MOESM2_ESM.xlsx-Sheet1-Unnamed_2

Genes (77): EGFL7, GAB2, CDKN2B, ELMO1, PRKN, MMP2, EPHB6, ABCC11, CDH23, DPYD, LZTS1, ESR1, CCT3, CHN1, ARFGEF2, GRM3, CD274, CTNNA2, EPHB4, NTRK1, H3C11, BARD1, TSHR, DIS3L2, JUN, FGF4, IGF1R, FOXA1, HECW1, FASLG, BRCA1, CRLF2, MDC1, ACVRL1, PIK3CA, INHBA, FANCF, HSPA8, CNTNAP1, EGFR, BCR, IGLL5, PPP2R1A, AMOT, RECQL, GSTM5, MYCN, CTNNA1, MEF2B, SMAD2, HOXA11, ATM, GLI3, ETV6, H2BC5, NOTCH2, JARID2, CALR, ASTN1, KLHL6, TGFBR2, AKT2, BUB1, SDHA, CYP2D6, SRC, TERT, BRIP1, MAP2K1, LIFR, FGFR3, RAD51, MRE11, BCAS1, MYH11, FOXO1, FGF14
Column: 12885_2025_13478_MOESM2_ESM.xlsx-Sheet1-Unnamed_3

Genes (77): PARP1, ELN, CRNKL1, CYP3A4, GMPS, PRDM1, EIF1AX, DRGX, STAG2, CCT5, HSPD1, FOXL2, TFE3, CAMTA1, CTNND1, ATR, ABCC2, ANGPT1, H2BC11, CDKN2C, H4C9, BCL2, FAT3, ERBB2, NOTCH3, SMAD3, FANCG, TMEM127, KNSTRN, HEY1, KIF5B, EGR3, ASXL2, KDM5A, BIRC3, GABRA6, MAP2K2, EXT1, FGFR1, ADAM29, PIK3CB, MYH14, RAD51B, IKZF2, HDAC1, BRD4, CTNNB1, ARHGAP29, NTRK2, CDK13, MACF1, SDHAF2, EPOR, MEN1, EWSR1, CIITA, RECQL4, BTK, BCL10, ADGRL2, MECOM, CNTNAP5, U2AF1, FOXO3, CDC73, KALRN, AKT3, IKBKE, HOXA13, INPP4A, KLK1, MN1, DLC1, FGF23, GSTP1, MYD88, MS4A1
Column: 12885_2025_13478_MOESM2_ESM.xlsx-Sheet1-Unnamed_4

Genes (76): IKZF3, EXT2, NUTM1, EIF2AK3, CRTC1, ADAMTS5, KDM5C, DMD, ANK3, STAT3, GATA1, KIT, EPPK1, CUL3, CHD1, COL1A1, EZR, CASP1, INPPL1, NPM1, RET, EME2, RAD51C, EMSY, ALK, MSH2, H2BC12, MYH9, CDH1, ATIC, CARD11, FGFR2, CCT6B, NTRK3, CEBPA, KRTAP5-5, FOXQ1, FAT4, ATRX, PRKAR1A, GUSB, FGF6, GNA13, H1-2, CUX1, HGF, CLDN18, PAX5, CYP3A5, MET, MAP2K4, ERBB3, HSPH1, BCL11A, BCL2L1, PIK3CG, MAD1L1, CD74, KAT6A, LPP, FANCL, SDHB, IKZF1, FOXP1, HOXA3, ABCG2, MNDA, BMPR2, VEGFA, SMAD4, NBN, MEF2C, DTX1, ARHGAP35, TMPRSS2, H3-4
Column: 12885_2025_13478_MOESM2_ESM.xlsx-Sheet1-Unnamed_5

Genes (76): ANKRD11, RHOA, C1QA, NCOR1, DUSP22, EPS15, EP300, ARID4B, INSR, CLP1, PBRM1, MITF, MAGI2, F8, FRMPD4, HNF1A, FANCM, BCL11B, SMARCA4, PDGFRA, HOXA9, ERBB4, MGA, CHD1L, NRAS, CASP8, FCGR1A, MSH3, HLA-A, AGO3, KDM6A, STK11, MNX1, FUBP1, KAT6B, H1-3, IL10, PIK3R1, MAP3K1, FLG, ADCY1, PTCH1, DCC, IL7R, ABL2, AURKA, BCOR, ATP11B, GNG2, TNFAIP3, CASQ2, H3-3A, APC, EZH2, SDHC, LRP2, VHL, CDK12, CSF1, CD22, RAD51D, GATA2, TPM3, COL26A1, CXCR4, COL2A1, EGFR, DNAH6, MYO3A, FGFR3, CHEK1, MAML2, CYLD, L3MBTL1, BNC2, CILK1
Column: 12885_2025_13478_MOESM2_ESM.xlsx-Sheet1-Unnamed_6

Genes (76): SDHD, CDK4, EIF3A, SUFU, FAM131B, CSF3R, GALNT12, CBFB, CBLB, CYBA, HOXC13, PTCH2, MYOD1, GPC3, MAPK1, RICTOR, AURKB, MSH6, DYSF, FUS, C1S, ERBIN, IRF4, DAXX, NF1, COL5A1, KCNJ5, ICOSLG, SMARCB1, ARID5B, RAF1, AMER1, LAMA2, EML4, GFRAL, BLM, MSH4, AR, ANKRD30A, H3-3B, ACACA, MET, FGFR4, ERCC1, FCGR2A, BCL2A1, ATP12A, CD33, HLA-B, H1-4, MIB1, DDX3X, PIK3R2, PCK1, RAD52, CLSPN, FAS, LRP4, KDR, BPTF, MAML2, FLI1, DNAJB1, AFF1, CHD4, INPP4B, EPAS1, PMS2, MLH1, NSD1, HOXB13, TNFRSF14, H3C2, WRN, IL1RAPL1, CHEK2
Column: 12885_2025_13478_MOESM2_ESM.xlsx-Sheet1-Unnamed_7

Genes (76): RINT1, GIGYF1, ID3, EIF4A2, H3C3, HRAS, IRF6, RAD54L, MAX, NAP1L1, BCL2L11, PDCD1, IL21R, ATP1A1, MIOS, FXR1, ARNT, ANKRD30B, SERPINB3, SMO, LATS1, ERCC3, DNM2, FAM135B, PMS1, GATA3, FLNC, EPC1, BRD2, COL5A2, H2AC6, TOP1, AFF2, CDK6, H3-5, FAT1, ERG, ARAF, CIC, HLA-C, MAML3, LRP5, CHD6, CD5L, ERCC2, EPCAM, DDX5, MSN, FCGR2B, ABRAXAS1, CBR1, KCNQ2, C3orf70, BMPR1A, FH, WT1, MSH2, MLH3, CYP19A1, AXIN1, HOXD11, ACIN1, CSMD1, MST1R, CLTC, KEAP1, CBL, PTEN, ADGRA2, E2F3, NF2, IRF2, SYK, RET, DDR1, NTHL1
Column: 12885_2025_13478_MOESM2_ESM.xlsx-Sheet1-Unnamed_8

Genes (74): ACTB, DNMT1, ARID1A, FLCN, APEX1, AXIN2, HLF, CCND1, RNF43, DEK, FAT2, MSR1, BRAF, ESR2, TOP2A, IRS2, KIT, GNA11, TBX3, EIF4G3, SOCS1, CSMD3, FCGR3A, LATS2, ASCL4, H3C4, MYC, CBR3, DDR2, HOXD13, ROS1, SERPINB4, MCL1, FANCA, CD74, CYP1A1, BRD3, NFE2L2, FYN, GPS2, MTOR, KDM2B, EPHA2, KMT2A, HCLS1, LRP6, CHD8, LSMEM1, PTPN11, ATP2B3, MAP3K13, PDCD1LG2, GKN2, PMS2, IFITM3, NTRK1, RAF1, AFF3, COL5A3, MRTFA, NAV3, IL6, CDK8, IRS1, EPHA1, EBF1, IDH1, BCL3, CNOT3, CREBBP, ERCC4, ETV6, XPO1, FMN2
Column: 12885_2025_13478_MOESM2_ESM.xlsx-Sheet1-Unnamed_9

Paper: PMC11737069
